Paper: PMC3471354
Gene lists read by software from the paper's tables and supplementary files (Rummagene). Names were converted to human gene symbols, whatever the organism studied; row order is not kept.

Column: 1471-2105-13-S3-S9.nxml--Pathway
Caption: appeared to be perturbed in at least one cancer (considering only p-values at most 0.0**1**)  Fraction of interactions in a pathway that occur in any significant most-perturbed sub-pathwayAlpha6 Beta4 IntegrinB Cell ReceptorEGFR1IDIL-2IL-3IL-4IL-6IL-7Kit ReceptorT Cell ReceptorTGF-beta ReceptorTNF-alpha
Genes (7): ID1, IL2, IL3, IL4, IL6, IL7, TNF
